Paper: PMC11087088
Source: Rummagene, which extracts columns of genes from supplementary tables. Genes are given as human symbols even where the study used another organism, and not in the table's order.

Column: aging-16-205740-s001.xlsx-Sheet1-Supplementary_Table_1_Identification_of_lipid_metabolism-associated_genes
Genes (1023): CYP19A1, GGPS1, OLAH, ALDH7A1, NFATC2, MED7, PISD, PRKD3, OSBPL6, PLA2G1B, MBTPS1, CYP2C9, SQLE, BDH2, PITPNB, PPP2CA, HSP90AA1, ALDH3B2, PMVK, CPT1B, B3GALNT1, DGKH, ACER2, PTGR1, CDK8, PLA2R1, ATF6, SRD5A2, PIK3CD, DDHD2, PGS1, NUDT7, FITM1, STAR, POU2F3, GLB1, ACER1, PPP2R2B, CALML4, FDFT1, DPEP1, CPNE3, SGPL1, BCL2L1, GNAI3, RAB14, CTSA, PRKD2, PPARGC1B, SULT2A1, ERN1, SUMF1, MECR, GLTP, LBR, B3GALT2, NR1H2, S1PR3, ARSB, MED17, IFNA4, FAAH, RHOA, SACM1L, AGPAT1, ABCB11, PIAS4, INPP4A, TLR4, AKR1A1, MAP2K3, FAR1, MAPK3, PLEKHA3, PLA2G4D, HRAS, MBOAT2, CYP27A1, PNPLA8, GPD2, PIK3CG, GLYCTK, CIDEC, LPIN3, TRAF3, PLA2G12A, GNAQ, OSBPL9, ARSG, HMGCLL1, RAB4A, SRC, EPHX2, MED27, PLCG1, LIPH, SREBF2, ACBD6, S1PR4, PECR, CAMK2A, MAP2K2, TMEM86B, PSAP, CDS2, MMP9, ALOX15B, IKBKE, CYP27B1, SLC27A2, LIPF, PPP2R3C, TNFAIP8, MAPK13, ANKRD1, JAK2, HSD3B7, ACBD4, CBR1, ELOVL5, EHHADH, NCOA2, RORA, FUT6, CYP11B1, CYP1B1, CYP7B1, ACOT8, INPP5D, CYP3A4, RAP1B, CYP11B2, SGMS2, RELA, STAT3, PPP1CC, CERK, PI4KA, MCAT, HACL1, MVD, CHKA, RAF1, PTGDS, GSTM4, FASLG, MED13, IFNA2, LHB, CDC42, CYP2U1, PPT2, DHCR24, PLEKHA4, DGKZ, ITPR1, TSPO, ACAD11, SRD5A1, ACER3, TPTE2, SPTSSB, RAC2, ACACA, NEU1, CYP2D6, MED6, SMPD3, CERS4, FABP5, DGKG, B3GALT4, PIP5K1A, IFNA14, SELP, SBF2, LPCAT1, ARHGEF1, ETNK1, KNG1, LPGAT1, DGKA, ELOVL1, AWAT2, FITM2, SEC23A, PLCB2, PTGIS, IRAK1, CYP4F22, LPCAT2, GNAI1, SCP2, PTGES3, ELOVL4, ACLY, CYP1A2, PIK3R6, STARD10, SLC22A5, NCF1, PNLIPRP3, CASP8, NFE2L2, CH25H, CPNE1, BCL2, PAFAH1B2, CHUK, CASP7, MBOAT1, MTMR6, PTGS2, PON2, TLR2, CGA, ATF4, PIP5K1C, NRAS, ACOT13, OXCT2, NCOR2, NOX1, FUT1, CEL, ARF1, PIP4K2A, HSD11B1, MLYCD, HSPA5, MED29, APOB, ARSJ, HSD17B7, MED18, ARSD, ANGPTL4, GLIPR1, INPP4B, LTC4S, CYP4F11, DDHD1, HADH, FABP6, NSDHL, BDH1, PLD3, PLA2G15, APOA1, ACOT1, THEM5, MAPK8, HSPA8, ACHE, MTM1, HSPA6, OSBPL7, INPP5J, PLIN3, CYP51A1, TECR, FA2H, NFATC1, GPD1L, SBF1, FYN, GLB1L, PLA2G7, SLC10A2, INPP5F, HSD17B8, IFNA21, PCCA, MTMR3, CD40LG, PIK3C2A, IL1B, PYCARD, B3GNT2, ALDH2, B3GNT4, THRAP3, FUT5, ARNT, GPAT2, MTMR7, STARD6, ARSF, ACOT9, TNFRSF10B, GPS2, PRKCA, PRKAB2, EP300, GPCPD1, CIDEA, S1PR2, INSIG1, GAL3ST1, TP53, PRKACA, CRLS1, PRKACG, DGKD, INPP5E, CXCL3, PLD1, ABCD1, AGK, ACSF2, CYP39A1, FABP3, CYP2C8, SCD5, MED21, ST3GAL5, NLRP3, PNPLA7, CDK19, ACACB, CCL5, MED10, ACSL1, HSPA1L, FUT2, ACAT2, TRAF2, ORMDL3, PPM1L, LY96, HSPA1A, UGT8, PSAPL1, NCOA1, A4GALT, IL18, HSPD1, HSD17B4, PIK3CA, ARSA, SAMD8, ALDH3A2, DGAT2, PLA2G4A, ALPI, PITPNM1, SRD5A3, PPP3R1, NEU3, SYNJ1, AKR1B1, ACOX1, PPP2R3B, NR1H4, GNAI2, MED19, PCTP, LDLR, TLR6, GGT5, HAO2, FABP2, MED26, BID, FAS, STARD4, PIK3C2B, AGPS, SUMF2, ME1, HILPDA, CASP1, SCD, HSD17B1, PLA2G10, ESYT1, SPTSSA, G0S2, PLEKHA1, CD14, HMGCR, ELOVL6, SREBF1, TNFRSF10A, GDPD5, CYCS, SP1, MBOAT7, NFKBIA, IKBKB, CPNE7, CSNK1G2, MAPK9, CPNE6, SCAP, BMX, PLD2, PPP2R2C, SLCO1A2, AKR1B15, HSD17B14, ACSBG1, MED4, OSBPL8, MED9, MGLL, JUN, LYN, MED15, HSP90B1, MED11, ACSF3, DPEP2, PNLIPRP1, IL12B, PLA2G4F, GC, SLC44A3, THRSP, SEC24C, ACSL5, SPNS2, ACOT6, GK, PIK3CB, MOGAT3, MAPK12, ALOX5, FABP12, MTMR4, ABCA1, CREBBP, CYP8B1, MS4A2, SELE, CYP2E1, ST6GALNAC5, PLIN2, TIAM2, IFNA7, PLA2G5, HSD3B1, ALOX15, NCOA6, SUMO2, FDXR, LPIN2, PLEKHA5, PLCB1, IFNA6, PRKAG2, PAFAH1B1, VAPA, VDR, TXNRD1, FCER1G, PPT1, SPHK1, CYP4A22, CLOCK, TBL1XR1, PPP2R5C, ABHD3, GDE1, HADHA, MID1IP1, AGPAT4, CAMK2D, CPT2, PPP2R1B, PIKFYVE, APOA5, ALOX12B, ACBD5, HSD3B2, AGER, MFSD2A, B4GALT2, CERS1, ALOX12, ALDH3B1, PI4K2B, PPP2R2D, MOGAT2, RAC3, CPT1A, FAAH2, GNA12, DGAT2L6, CAMK2G, PLCB4, SLC27A3, FHL2, PNLIPRP2, PLEKHA8, CHD9, FABP4, DECR2, ABHD4, NFYB, SIN3B, FASN, AHR, AGMO, PRKCB, GDPD3, BAD, ENPP7, GBGT1, PHOSPHO1, PPARA, OSBPL3, HSD11B2, UBE2I, OSBPL1A, BMAL1, STARD5, PPP2R2A, VLDLR, HADHB, ACOT12, PLA2G2E, ST8SIA5, CALML5, RAB5A, AKR1D1, HSD17B11, ST3GAL3, MED23, ASAH1, SLCO1B3, PLA2G4C, PNPLA4, STARD7, PRKCE, ACSBG2, LYPLA1, PI4K2A, NFKB1, LRP2, MYD88, ST3GAL2, PEMT, ST3GAL6, TIRAP, DPEP3, AKT1, PLA2G2C, HSD17B2, CXCL2, PHYH, MED20, NEU4, CYP7A1, ALOXE3, TIPE3, SYNJ2, PPP3CA, DGKE, AWAT1, GAB2, SLC44A2, KDSR, GM2A, IFNA16, CAV1, PI4KB, PLA1A, SGPP1, BAX, SLCO1B1, ACOX2, PPP2R5D, DHRS7B, HSD17B12, PCYT2, HDAC3, PIP4K2C, CHPT1, KPNB1, SLC10A1, ALOX5AP, PTGS1, SEC24A, LBP, TECRL, BDKRB2, CSNK2B, PIP5K1B, MED25, IFNA10, MMP3, VCAM1, APAF1, LCLAT1, HSD17B3, MED8, PRKD1, MED1, PAFAH2, CCL3L3, EBP, B3GNT3, AGT, MTF1, AKR1C3, PIK3R2, SMPD2, ECI1, IFNA8, ST8SIA1, TBK1, MED22, PTK2, B3GALT1, PTGES2, PPARGC1A, CYP2A7, MIB2, PTGR2, PLB1, FCER1A, S1PR1, MAPKAPK2, POU2F2, ALDH9A1, FAR2, PLCB3, DGAT1, MAPK11, CRAT, PLEKHA6, ACADM, MAPK1, FADS2, SEC24B, SLC25A17, CYP4F3, PIK3R4, FABP1, MAPK14, MORC2, SAR1B, PLEKHA2, DGKQ, HSP90AB1, CERS2, PPP2R5B, TIPE2, ACADL, B4GALT3, HMGCL, DEGS1, CYP4F8, GNA13, TNFRSF1A, OPRD1, IL6, SLC25A1, ACP6, VAV2, MED28, IRAK4, MTMR14, NEU2, GPAM, CEPT1, LPIN1, LIPI, SMARCD3, FIG4, CYP1A1, IDI2, AKR1B10, OLR1, PTGES, IFNB1, NCOA3, DHCR7, ECI2, CYP46A1, CALM3, RGL1, LIPE, PTEN, CASP3, NOS3, PLA2G2A, GALC, PTDSS2, FAM120B, PIK3C2G, ICAM1, CYP2C19, MED31, MAP3K7, ABCG1, ST6GALNAC3, ACAA1, LTA4H, CCL2, MED24, PPP3CB, MED13L, TAB2, NFATC3, AGPAT2, PLIN1, ALAS1, B4GALT4, PPP3R2, HSPA2, OSBPL10, HMGCS1, TICAM1, TRIB3, XBP1, LPL, MED14, AACS, DBI, ALDH1B1, APOA2, FADS1, MTMR1, CHKB, PLD4, CYP4F2, RAP1A, GLA, ARF3, JMJD7-PLA2G4B, ECHS1, PPP2CB, FUT9, IDI1, VAPB, MAPK10, ST6GALNAC6, TNFSF10, B4GALNT1, HMGCS2, TANK, AKR1C4, GPX2, SLC25A20, SEC24D, STS, PIK3R3, OSBPL5, CYBB, PON3, RXRB, TRADD, IRF7, GRHL1, DECR1, RUFY1, SLC44A5, MED12, PRKCZ, PAFAH1B3, CDS1, ACOX3, POU2F1, MMP1, CALML6, PIP4K2B, ESYT3, EIF2S1, OCRL, RAN, PNLIP, OSBP, APOA4, TGS1, CERS5, AHRR, MBTPS2, SPHK2, NFYA, ABCB4, SPTLC2, MED30, PIK3R1, ESYT2, PRKAA2, DDIT3, CERS3, VAV3, TIPE1, PPP3CC, ACSL6, MVK, SGMS1, PRKCG, ETNK2, MTMR8, HSD17B13, ROCK1, MAP2K4, CYP4B1, LGMN, NFYC, STARD3NL, HEXA, PDPK1, SLC27A5, CUBN, ABCC1, ACAD10, PPP2R5E, SPTLC1, CYP2B6, SMPD1, NUDT19, ARNT2, ACBD7, INPP5K, ACADS, BAAT, POMC, B3GNT5, TBL1X, SERPINA6, CAMK2B, AKT2, DGKB, VAC14, LIPG, PON1, PTDSS1, MED16, ADORA1, MAP2K6, CASP9, SOD2, CYP24A1, OXCT1, SPTLC3, ARV1, MMAA, HPGD, AKR1C1, PCYT1A, SLC44A4, PTPMT1, MTMR12, ABCC3, ACSL4, BCHE, PLA2G2F, CSNK2A2, PPARG, CYP2R1, UGCG, ACSM3, ACADVL, GSK3B, CYP11A1, ACOT4, LIPC, FDPS, GPX1, DGKI, MSMO1, B4GALT6, RAC1, LCAT, GPX4, ACOXL, OSBPL2, CBR4, PLA2G12B, TNFRSF21, CARM1, GK2, CD36, NRF1, NSMAF, B4GALT1, HSPA4, CSNK2A1, HSPA1B, LSS, PIK3C3, MAP3K5, PLA2G6, B3GALT5, TAB1, LPCAT3, GBA2, CYBA, ORMDL1, CCNC, FUT3, INPPL1, CYP4A11, ARSK, ENPP6, AMACR, ACAA2, ALB, ADORA3, S1PR5, DEGS2, NPAS2, EIF2AK3, PLD6, PPP2R5A, THEM4, MOGAT1, NAGA, PNPLA2, MIB1, NR1D1, ACSL3, FOS, CALM1, CDIPT, ST6GALNAC4, CXCL1, AGPAT5, PPP2R1A, SIN3A, VAV1, FABP9, SLC27A1, CALML3, NR1H3, IL12A, PLA2G2D, ESRRA, ORMDL2, RXRG, ABO, ELOVL2, SLC44A1, AKT3, IRF3, GBA3, TNF, NCF4, FUT7, MTMR2, ROCK2, CASP6, PPARD, FUT4, PIK3R5, FABP7, GGT1, NCOR1, TPTE, ELOVL3, STARD3, NDUFAB1, PCCB, NCF2, ACSS3, HEXB, CHAT, CALM2, PPP1CB, MTMR9, PPP1CA, MAP2K7, ASAH2, CYP21A2, CROT, KRAS, TM7SF2, PLA2G4E, PRKACB, PNPLA5, LYPLA2, CTSD, PEX11A, PCYT1B, TRAF6, ARSI, FDX1, PITPNM3, CYP17A1, PTPN13, MCEE, MAP2K1, DGKK, IKBKG, LPCAT4, ACAT1, CERS6, CD40, PPP2R3A, GCNT2, ST3GAL1, ST3GAL4, MTMR10, ARSH, ELOVL7, SGPP2, TBXAS1, PNPLA6, GNPAT, GDPD1, PLBD1, SMPD4, GPD1, ENPP2, GBA1, SLC33A1, INSIG2, ACOT11, RXRA, PITPNM2, PLA2G3, ACOT7, ABHD5, CYP2J2, HPGDS, PNPLA3, CCL3, AGPAT3
